Source: Rummagene, which extracts columns of genes from supplementary tables. Genes are given as human symbols even where the study used another organism, and not in the table's order.

Genes (10): ANXA11, ANXA6, CKB, DES, HBB, LDHA, MAG, NDUFB3, RPL15, ZNF268
Column: v1.xml-Table_2-Human_protein

Genes (1868): A1BG, A2M, AAK1, AAMDC, AARS1, ABAT, ABCF1, ABHD10, ABHD11, ABHD12, ABHD14B, ABI1, ABI2, ABL2, ABLIM1, ABR, ABRAXAS2, ACAA2, ACACA, ACAD8, ACAD9, ACADM, ACADS, ACADVL, ACAT1, ACAT2, ACLY, ACO1, ACO2, ACOT13, ACOT7, ACOT9, ACP1, ACSL1, ACSL3, ACSS1, ACTN1, ACTN4, ACTR2, ACTR3, ACYP1, ACYP2, ADAM10, ADD1, ADD2, ADD3, ADGRB1, ADH5, ADO, ADPRS, ADRM1, ADSS2, AFDN, AFG3L2, AGA, AGAP3, AGFG1, AGK, AGL, AGPAT5, AGRN, AGT, AHCY, AHCYL1, AHCYL2, AHNAK, AHNAK2, AIFM1, AIP, AK1, AK2, AK3, AK4, AKAP12, AKR1A1, AKR1B1, AKR7A2, ALAD, ALB, ALCAM, ALDH18A1, ALDH1A1, ALDH1L1, ALDH2, ALDH3A2, ALDH4A1, ALDH5A1, ALDH6A1, ALDH7A1, ALDH9A1, ALDOA, ALDOC, ALYREF, AMBP, AMDHD2, AMER2, AMPD2, AMPH, ANK1, ANK2, ANKFY1, ANLN, ANXA1, ANXA11, ANXA2, ANXA4, ANXA5, ANXA6, ANXA7, AP1B1, AP1G1, AP2A1, AP2A2, AP2B1, AP2M1, AP3S1, AP3S2, APEH, APEX1, APMAP, APOA1, APOA4, APOB, APOD, APOE, APOL2, APOO, APPL1, APPL2, APRT, AQP4, ARCN1, ARF4, ARFGAP1, ARHGAP1, ARHGAP26, ARHGDIA, ARHGEF2, ARIH1, ARL2, ARL3, ARL6IP5, ARL8A, ARMC10, ARMCX3, ARPC1A, ARPC2, ARPC3, ARPC4, ARPC5, ARPC5L, ARPIN, ARVCF, ASAH1, ASMTL, ASPSCR1, ASRGL1, ATAD3A, ATAT1, ATG4B, ATIC, ATP13A1, ATP1A1, ATP1A2, ATP1A3, ATP1B1, ATP2A2, ATP2B1, ATP2B2, ATP2B4, ATP5F1A, ATP5F1B, ATP5F1C, ATP5F1D, ATP5ME, ATP5MG, ATP5PB, ATP5PD, ATP5PF, ATP5PO, ATP6V0A1, ATP6V0D1, ATP6V1A, ATP6V1B2, ATP6V1C1, ATP6V1D, ATP6V1E1, ATP6V1F, ATP6V1G2, ATP6V1H, ATP9A, ATXN10, ATXN2L, AUH, B2M, B4GAT1, BAALC, BABAM1, BAG3, BAG6, BAIAP2, BASP1, BAX, BBOX1, BCAM, BCAN, BCAP31, BCAS1, BCAT1, BCKDK, BCLAF1, BCR, BDH1, BDH2, BGN, BIN1, BLMH, BLTP3A, BLVRA, BLVRB, BOLA2, BORCS7, BPGM, BPNT1, BROX, BRSK1, BSCL2, BSG, BSN, BUB3, C11orf68, C1QBP, C1QC, C1orf198, C3, C4BPA, CA1, CA2, CACNA2D1, CAD, CADM2, CADM3, CADM4, CADPS, CALD1, CALR, CALU, CAMK2A, CAMK2B, CAMK2D, CAMSAP2, CAND1, CANX, CAP1, CAP2, CAPG, CAPN1, CAPN2, CAPN5, CAPNS1, CAPRIN1, CAPS, CAPZA2, CAPZB, CARHSP1, CARMIL2, CARNS1, CARS1, CASK, CASKIN1, CAST, CAT, CBR1, CBR3, CC2D1A, CCAR1, CCAR2, CCDC124, CCDC22, CCDC6, CCT2, CCT3, CCT4, CCT5, CCT6A, CCT7, CCT8, CD163, CD44, CD47, CD59, CD9, CDC37, CDC42, CDC42EP1, CDH13, CDH2, CDH6, CDK5, CEND1, CEP170, CFH, CFL1, CHCHD3, CHCHD6, CHDH, CHGB, CHL1, CHMP4A, CHMP4B, CHMP6, CHP1, CIAPIN1, CISD1, CISD2, CKAP4, CKAP5, CKB, CKMT1A, CLASP1, CLASP2, CLCC1, CLIC1, CLIC4, CLIP2, CLNS1A, CLTA, CLTB, CLTC, CLU, CLUH, CMAS, CMPK1, CNDP2, CNN3, CNOT1, CNOT12, CNP, CNPY2, CNRIP1, CNTN1, CNTN2, CNTNAP1, COA6, COL12A1, COL14A1, COL18A1, COL1A1, COL1A2, COL3A1, COL4A1, COL4A2, COL5A2, COL6A1, COL6A2, COL6A3, COPA, COPB2, COPG1, COPG2, COPS3, COPS4, COPS5, COPS7A, COPS8, CORO1A, CORO1B, CORO1C, CORO2B, CORO7, COTL1, COX4I1, COX5A, COX5B, COX6B1, COX7A2, COX7A2L, COXFA4, CP, CPE, CPLX2, CPNE1, CPNE2, CPNE3, CPNE6, CPQ, CPSF6, CPSF7, CPT1A, CPT2, CRAT, CRIP2, CRK, CRKL, CRMP1, CRYAB, CRYL1, CRYM, CRYZ, CS, CSDE1, CSE1L, CSK, CSNK1E, CSNK2B, CSRP1, CST3, CSTB, CTBP1, CTNNA2, CTNNB1, CTNND1, CTNND2, CTSB, CTSD, CTSZ, CTTN, CUL1, CUL3, CUL5, CUTA, CYB5B, CYB5R1, CYB5R3, CYBRD1, CYC1, CYCS, CYFIP1, CYFIP2, CYRIA, CYRIB, DAG1, DARS1, DARS2, DAZAP1, DBI, DBN1, DBNL, DBT, DCAKD, DCLK1, DCLK2, DCTN1, DCTN2, DCTN3, DCTN4, DCXR, DDAH1, DDAH2, DDB1, DDOST, DDRGK1, DDT, DDX1, DDX17, DDX3X, DDX5, DDX6, DECR1, DES, DFFA, DHRS7B, DHX15, DHX57, DHX9, DIABLO, DIP2B, DKK3, DLAT, DLD, DLG1, DLG2, DLG4, DLST, DMTN, DMWD, DNAJA1, DNAJA2, DNAJA3, DNAJB1, DNAJB2, DNAJC30, DNAJC6, DNASE2, DNM1, DNM1L, DNM2, DNPEP, DNPH1, DPP3, DPP6, DPP7, DPYSL2, DPYSL3, DPYSL4, DPYSL5, DST, DSTN, DTD1, DTNA, DUSP3, DUT, DYNC1H1, DYNC1I1, DYNC1I2, DYNC1LI1, DYNC1LI2, EAF2, ECH1, ECHDC1, ECHS1, ECI1, EDF1, EEA1, EEF1B2, EEF1D, EEF1G, EEF2, EFEMP1, EFHD2, EFTUD2, EGFR, EHD1, EHD2, EHD3, EHD4, EIF2B4, EIF2S1, EIF2S2, EIF3A, EIF3B, EIF3D, EIF3F, EIF3I, EIF4A1, EIF4A2, EIF4A3, EIF4B, EIF4E, EIF4G1, EIF4G2, EIF4H, EIF5, EIF6, EIPR1, ELAVL1, ELOB, ELOC, EMC1, EMC2, EMILIN1, EML2, EML3, ENDOD1, ENO1, ENO2, ENOPH1, ENPP6, ENSA, EPB41L1, EPB41L2, EPB41L3, EPB42, EPDR1, EPHX1, EPM2AIP1, EPN1, EPRS1, EPS15L1, ERAP1, ERH, ERI3, ERLIN2, ERMN, ERP29, ERP44, ESD, ESYT1, ESYT2, ETF1, ETFA, ETFB, ETFDH, ETHE1, EXOC1, EXOC4, EXOC5, EXOC6B, EZR, FABP3, FABP5, FABP7, FAF1, FAH, FAHD2A, FARP1, FARSA, FARSB, FASN, FAU, FBLL1, FBLN1, FBN1, FBXO2, FCGBP, FDPS, FDXR, FECH, FERMT2, FGA, FGB, FGF1, FGG, FH, FHL1, FIS1, FKBP1A, FKBP2, FKBP4, FLII, FLNA, FLNB, FLNC, FLOT1, FLOT2, FMNL2, FN1, FN3K, FN3KRP, FNTA, FSCN1, FSD1, FTH1, FTL, FUBP1, FUBP3, G3BP2, G6PD, GAA, GAB1, GABARAPL2, GALK1, GAMT, GANAB, GAP43, GAPDH, GAPVD1, GARS1, GART, GATD1, GCA, GCDH, GCLC, GCLM, GDA, GDI1, GDI2, GET3, GFAP, GFM1, GFUS, GGCT, GGT7, GIT1, GJA1, GLG1, GLIPR2, GLO1, GLOD4, GLRX, GLS, GLTP, GLUD1, GLUL, GMFB, GMPPB, GMPS, GNA11, GNA13, GNAI1, GNAI2, GNAI3, GNAO1, GNAQ, GNAZ, GNB1, GNB2, GNB4, GNG12, GNG2, GNG7, GNL1, GNPDA1, GOLM2, GOT1, GOT2, GPD1, GPD1L, GPD2, GPHN, GPI, GPM6A, GPNMB, GPRIN1, GPS1, GPX1, GPX4, GRHPR, GRIPAP1, GRK2, GRPEL1, GSDME, GSK3A, GSK3B, GSN, GSPT1, GSR, GSS, GSTK1, GSTM3, GSTO1, GSTP1, GUCY1B1, GUK1, GYG1, GYS1, H1-0, H1-10, H1-5, H3-7, H4C1, HACD3, HADH, HADHA, HADHB, HAGH, HAPLN1, HAPLN2, HARS1, HBA1, HBB, HBD, HBG1, HCFC1, HDDC2, HDGF, HDHD3, HDLBP, HEBP1, HEBP2, HEPACAM, HGS, HINT1, HINT2, HINT3, HIP1, HIP1R, HK1, HLA-A, HLA-C, HMOX2, HNRNPA1, HNRNPA2B1, HNRNPA3, HNRNPC, HNRNPD, HNRNPH1, HNRNPH3, HNRNPK, HNRNPL, HNRNPM, HNRNPR, HNRNPU, HNRNPUL2, HP, HP1BP3, HPCAL4, HPRT1, HPX, HRAS, HS1BP3, HSBP1, HSD17B10, HSD17B4, HSD17B8, HSDL2, HSP90AA1, HSP90AB1, HSP90B1, HSPA12A, HSPA2, HSPA4, HSPA4L, HSPA5, HSPA8, HSPA9, HSPB1, HSPB6, HSPBP1, HSPD1, HSPE1, HSPG2, HSPH1, HTRA2, HUWE1, HVCN1, HYOU1, IARS1, IARS2, ICAM5, IDH1, IDH2, IDH3A, IGBP1, IGSF21, IGSF8, ILF2, ILF3, ILK, IMMT, IMPA1, IMPDH2, INA, INF2, INPP4A, IPO5, IPO7, IQGAP1, IRGQ, ISOC1, IST1, ISYNA1, ITGA2, ITGA5, ITGA7, ITGAV, ITGB1, ITGB2, ITGB4, IVD, JAM2, JAM3, JPT1, JPT2, KARS1, KAZN, KBTBD11, KCTD12, KGD4, KHDRBS1, KHSRP, KIF1A, KIF21A, KIF5B, KIF5C, KIFBP, KLC1, KLC2, KLC4, KPNA3, KPNA6, KPNB1, KRT1, KRT10, KRT2, KRT5, KRT9, KTN1, KYAT3, L1CAM, LAMA2, LAMA5, LAMB2, LAMC1, LAMP1, LAMTOR1, LANCL1, LANCL2, LAP3, LARP1, LARS1, LARS2, LASP1, LCMT1, LCP1, LDHA, LDHB, LEMD2, LETM1, LGALS1, LGALS3, LGALS3BP, LHPP, LIN7A, LIN7C, LINGO1, LLGL1, LMAN1, LMAN2, LMNA, LMNB1, LMNB2, LNPK, LONP1, LPCAT1, LPP, LRG1, LRP1, LRPPRC, LRRC40, LRRC47, LRRC4B, LRRC59, LRSAM1, LSAMP, LSM3, LSS, LTA4H, LUZP1, LY6H, LYPLA1, LYZ, M6PR, MACF1, MACROD1, MACROH2A1, MACROH2A2, MAG, MAGED2, MAGI2, MAL2, MAOA, MAOB, MAP1A, MAP1B, MAP1LC3A, MAP1S, MAP2, MAP2K2, MAP4, MAP6, MAP6D1, MAP7D1, MAPK1, MAPK3, MAPK8IP3, MAPRE1, MAPRE3, MAPT, MARCKS, MARK2, MARS1, MAT2A, MAT2B, MATR3, MAVS, MBLAC2, MBOAT7, MBP, MCAM, MCCC1, MCCC2, MCTS1, MCU, MDH1, MDH2, MDP1, ME1, ME2, ME3, MECP2, MICAL3, MIEN1, MIF, MINDY1, MINK1, MLEC, MLF2, MOBP, MOG, MOGS, MPI, MPO, MPP2, MPST, MRI1, MRPL38, MRPS23, MRTO4, MSN, MT-CO2, MTAP, MTCH1, MTCH2, MTCL3, MTHFD1, MTOR, MTPN, MVD, MVP, MYADM, MYEF2, MYG1, MYH10, MYH14, MYH9, MYL6, MYL9, MYO18A, MYO1C, MYO1D, MYO5A, MYOF, NADK2, NAE1, NAGA, NAGK, NAMPT, NAP1L1, NAP1L4, NAPA, NAPB, NAPG, NAPRT, NARS1, NAXD, NAXE, NCAM1, NCAM2, NCAN, NCDN, NCEH1, NCK2, NCKAP1, NCKIPSD, NCLN, NCOR1, NCSTN, NDRG1, NDRG2, NDRG3, NDRG4, NDUFA10, NDUFA13, NDUFA2, NDUFA5, NDUFA7, NDUFA9, NDUFB10, NDUFB11, NDUFB3, NDUFB4, NDUFB8, NDUFS1, NDUFS2, NDUFS3, NDUFS6, NDUFS7, NDUFS8, NDUFV1, NDUFV2, NEBL, NECAB2, NECAP1, NECTIN1, NEFH, NEFL, NEFM, NEGR1, NENF, NES, NFASC, NFS1, NFU1, NHERF1, NHERF2, NID1, NID2, NIF3L1, NIPSNAP1, NIPSNAP2, NIT1, NIT2, NLN, NME1, NME3, NMT1, NNT, NONO, NOVA1, NPEPPS, NPM1, NPTN, NQO2, NRBP2, NRCAM, NRGN, NSF, NSFL1C, NT5DC3, NT5E, NTM, NTPCR, NUBP2, NUCB1, NUCKS1, NUCLEOLIN, NUDC, NUDCD2, NUDT14, NUDT16, NUDT3, NUDT5, NUMA1, NUP93, OAT, OCIAD1, OGA, OGDH, OGT, OLA1, OMG, OPA1, OPCML, OSBP, OSBPL1A, OSGEP, OTUB1, OXCT1, OXR1, OXSR1, P4HB, PA2G4, PABPC1, PABPC4, PACS1, PACSIN1, PADI2, PAFAH1B1, PAFAH1B3, PAICS, PAIP1, PAK1, PAK2, PALM, PALS2, PARK7, PARP1, PAXX, PBXIP1, PC, PCBD1, PCBP1, PCBP2, PCCA, PCCB, PCDH1, PCDH9, PCDHGC3, PCMT1, PCNP, PCP4, PCSK1N, PCYOX1, PCYT2, PDAP1, PDCD10, PDCD5, PDCD6, PDCD6IP, PDE12, PDE4B, PDHA1, PDHB, PDIA3, PDIA4, PDIA6, PDK3, PDLIM5, PDXK, PDXP, PEBP1, PEF1, PEPD, PEX14, PFAS, PFDN1, PFDN2, PFDN5, PFDN6, PFKL, PFKM, PFKP, PFN1, PFN2, PGAM1, PGAM5, PGD, PGK1, PGLS, PGM1, PGM2, PGM2L1, PGM3, PGP, PGRMC1, PGRMC2, PHB1, PHB2, PHF24, PHGDH, PHLDB1, PHYHIPL, PI4KA, PICALM, PIGT, PIN1, PIP4K2A, PIP4K2B, PITHD1, PKM, PLAA, PLBD2, PLCB1, PLCD1, PLCD3, PLCG1, PLD3, PLEC, PLIN3, PLP1, PLPBP, PLS3, PLXDC2, PLXNB1, PMP2, PMPCB, PMVK, PNP, PNPLA6, PNPO, PODXL, PON2, POR, PPA1, PPAT, PPIA, PPIB, PPIE, PPIF, PPIL1, PPM1A, PPM1F, PPM1H, PPME1, PPP1CA, PPP1CB, PPP1CC, PPP1R12A, PPP1R12C, PPP1R7, PPP2R1A, PPP2R2A, PPP2R5D, PPP2R5E, PPP3CA, PPP3CB, PPP4C, PPP5C, PPP6R2, PPT1, PRAF2, PRDX1, PRDX2, PRDX3, PRDX4, PRDX5, PRDX6, PRELP, PREP, PREX1, PRKAA1, PRKAR1A, PRKAR2A, PRKAR2B, PRKCSH, PRKDC, PRKRA, PRMT5, PRNP, PRPF19, PRPF8, PRPH, PRPS1, PRPSAP1, PRPSAP2, PRR36, PRRT2, PRSS3, PRUNE1, PSAP, PSAT1, PSMA1, PSMA3, PSMA4, PSMA5, PSMA6, PSMA7, PSMB1, PSMB4, PSMB5, PSMB6, PSMB7, PSMB9, PSMC1, PSMC2, PSMC3, PSMC4, PSMC5, PSMC6, PSMD11, PSMD12, PSMD2, PSMD3, PSMD5, PSMD6, PSMD8, PSMD9, PSMF1, PSPC1, PTDSS2, PTGDS, PTGES3, PTGFRN, PTPA, PTPN11, PTPN23, PTPRD, PTPRF, PTPRN, PTPRZ1, PUF60, PURA, PYCR3, PYGB, PYGM, QARS1, QDPR, QKI, RAB10, RAB12, RAB14, RAB18, RAB1A, RAB1B, RAB2A, RAB3A, RAB3D, RAB3GAP2, RAB4A, RAB5A, RAB5B, RAB5C, RAB6A, RAB6B, RAB7A, RABEP1, RABGGTA, RABIF, RABL6, RAC1, RACK1, RAD23A, RAD23B, RALA, RAN, RANBP1, RANBP2, RANGAP1, RAP1GAP, RAP1GDS1, RARS1, RBBP9, RBM12, RBM14, RBM39, RBMX, RBP1, RCN1, RDH11, RDH13, RDX, REEP1, REEP5, REEP6, RELA, RGN, RHEB, RHOA, RHOB, RHOG, RHOT1, RIC8A, RIDA, RMDN3, RNF214, RNH1, RNPEP, RO60, ROCK2, RPH3A, RPL10, RPL11, RPL12, RPL13, RPL14, RPL15, RPL18, RPL18A, RPL19, RPL22, RPL23, RPL23A, RPL24, RPL27, RPL27A, RPL28, RPL29, RPL30, RPL31, RPL35, RPL36, RPL38, RPL4, RPL5, RPL6, RPL7, RPL7A, RPL8, RPL9, RPLP0, RPLP1, RPLP2, RPN1, RPS10, RPS12, RPS13, RPS14, RPS15, RPS15A, RPS16, RPS17, RPS18, RPS19, RPS2, RPS20, RPS21, RPS25, RPS28, RPS3, RPS3A, RPS4X, RPS5, RPS6, RPS6KA3, RPS7, RPS8, RPS9, RRBP1, RRM2B, RTCA, RTCB, RTN1, RTN4, RUFY3, RUSF1, RUVBL1, RUVBL2, S100A13, S100A8, S100B, SACM1L, SAMHD1, SAMM50, SAR1A, SARM1, SARNP, SARS1, SBF1, SCAMP1, SCAMP3, SCARB2, SCCPDH, SCD5, SCG2, SCO2, SCRIB, SCRN1, SDHA, SDHB, SDSL, SEC14L2, SEC22B, SEC23A, SEC24C, SEC31A, SEL1L, SELENBP1, SEPTIN10, SEPTIN11, SEPTIN2, SEPTIN3, SEPTIN4, SEPTIN5, SEPTIN6, SEPTIN7, SEPTIN8, SEPTIN9, SERBP1, SERPINA1, SERPINA3, SERPINB1, SERPINB6, SERPINB9, SETD7, SF3A3, SF3B1, SF3B2, SF3B3, SFPQ, SFXN1, SFXN3, SGIP1, SGTA, SH3BGRL, SH3BGRL3, SH3GL1, SH3GL2, SH3GLB1, SH3GLB2, SH3KBP1, SHMT2, SHPK, SIAE, SIRPA, SIRT2, SIRT5, SKIC2, SKP1, SLC12A2, SLC1A2, SLC1A3, SLC1A4, SLC25A11, SLC25A12, SLC25A22, SLC25A24, SLC25A3, SLC25A4, SLC25A46, SLC25A5, SLC25A6, SLC27A1, SLC27A4, SLC2A1, SLC30A9, SLC3A2, SLC44A1, SLC4A1, SLC4A4, SLC6A9, SLC8A2, SLIRP, SMARCB1, SMARCC2, SMS, SNAP23, SNAP25, SNAP29, SNAP91, SNCA, SNCG, SND1, SNRNP70, SNRPD3, SNTA1, SNTB1, SNTB2, SNX1, SNX12, SNX17, SNX18, SNX2, SNX27, SNX3, SNX5, SNX6, SOD1, SOD2, SORBS1, SORBS2, SORD, SORL1, SORT1, SPAG9, SPARCL1, SPCS3, SPTAN1, SPTB, SPTBN1, SPTBN2, SRA1, SRCIN1, SRGAP3, SRI, SRM, SRP68, SRPK2, SRPRB, SRRM1, SRRM2, SRRT, SRSF1, SRSF3, SRSF6, SRSF7, SRSF9, SSB, SSBP1, STAT1, STAT3, STIM2, STIP1, STMN1, STOM, STOML2, STRAP, STRN, STUB1, STX12, STX1A, STX1B, STX4, STX7, STXBP1, STXBP3, SUB1, SUCLA2, SUCLG1, SUCLG2, SUGT1, SUMF2, SUOX, SV2A, SVIP, SYN1, SYN2, SYN3, SYNCRIP, SYNGR1, SYNGR3, SYNJ1, SYNM, SYNPO, SYP, SYPL1, SYT1, TACC1, TAGLN, TAGLN2, TAGLN3, TALDO1, TANC1, TAOK1, TAPBP, TARDBP, TARS1, TAX1BP3, TBC1D10B, TBC1D15, TBC1D17, TBC1D24, TBC1D9B, TBCA, TBCB, TBCD, TCP1, TEX264, TF, TFAM, TFG, TFRC, TGFBI, TGM2, THOP1, THY1, TIMM13, TIMM8A, TINAGL1, TJP1, TJP2, TKFC, TKT, TLN1, TLN2, TM9SF4, TMED7, TMED9, TMEM109, TMEM245, TMEM33, TMEM43, TMEM65, TMOD2, TMSB10, TMSB4X, TMT1A, TMX1, TMX4, TNC, TNIK, TNPO1, TNR, TNS1, TOLLIP, TOM1, TOM1L2, TOMM70, TOP2B, TOR1AIP1, TPD52L2, TPI1, TPM2, TPM3, TPM4, TPP1, TPP2, TPPP, TPPP3, TPR, TRA2A, TRAP1, TRIM2, TRIM25, TRIM28, TRIM3, TSC2, TSLIG3B, TSN, TST, TSTD1, TTC1, TTC9, TTLL12, TTYH1, TUBA4A, TUBA8, TUBB, TUBB2A, TUBB2B, TUBB3, TUBB4A, TUBB4B, TUBB6, TUFM, TXN, TXNDC12, TXNDC17, TXNDC5, TXNL1, TXNRD1, TYMP, UBA1, UBA2, UBA5, UBA6, UBE2K, UBE2M, UBE2N, UBE2O, UBE2V1, UBE2V2, UBQLN2, UBR4, UBXN1, UBXN4, UBXN6, UCHL1, UCHL3, UFC1, UFD1, UFL1, UFM1, UGGT1, UGP2, UPF1, UQCRB, UQCRC1, UQCRC2, UROD, USE1, USO1, USP14, USP5, USP7, USP9X, UTRN, VAMP2, VAPA, VAPB, VARS1, VASP, VAT1, VAT1L, VBP1, VCAN, VCL, VCP, VCPIP1, VDAC1, VDAC2, VDAC3, VGF, VIM, VKORC1, VPS26A, VPS26B, VPS28, VPS35, VPS4A, VPS51, VPS52, VSNL1, VTN, VWF, WARS1, WASF3, WASL, WBP2, WDR1, WDR13, WDR44, WDR7, WDR77, WFS1, WIPF1, WIPF2, WIPI2, WNK1, WWP2, XPNPEP1, XPO7, XPOT, XRCC5, XRCC6, YARS1, YBX1, YWHAB, YWHAE, YWHAG, YWHAH, YWHAQ, YWHAZ, ZC3HAV1, ZNF268, ZNF428, ZPR1, ZYX
Column: 41598_2026_58378_MOESM4_ESM.xlsx-Comp1-Protein; 41598_2026_58378_MOESM4_ESM.xlsx-AllProteinsNorm-Protein; 41598_2026_58378_MOESM4_ESM.xlsx-Intensity-Protein; 41598_2026_58378_MOESM4_ESM.xlsx-Observations-Gene; 41598_2026_58378_MOESM8_ESM.xlsx-RAW_potein_expression_n_89-Protein

Genes (2055): A1BG, A2M, AAK1, AAMDC, AARS1, AARSD1, ABAT, ABCF1, ABHD10, ABHD11, ABHD12, ABHD14B, ABI1, ABI2, ABL2, ABLIM1, ABR, ABRAXAS2, ACAA1, ACAA2, ACACA, ACAD8, ACAD9, ACADM, ACADS, ACADVL, ACAT1, ACAT2, ACLY, ACO1, ACO2, ACOT13, ACOT7, ACOT9, ACP1, ACSL1, ACSL3, ACSS1, ACSS3, ACTN1, ACTN4, ACTR1A, ACTR1B, ACTR2, ACTR3, ACY1, ACYP1, ACYP2, ADAM10, ADD1, ADD2, ADD3, ADGRB1, ADH5, ADO, ADPRS, ADRM1, ADSS2, AFDN, AFG3L2, AGA, AGAP3, AGFG1, AGK, AGL, AGO1, AGPAT5, AGRN, AGT, AHCY, AHCYL1, AHCYL2, AHNAK, AHNAK2, AHSA1, AIFM1, AIP, AK1, AK2, AK3, AK4, AK5, AKAP12, AKR1A1, AKR1B1, AKR7A2, ALAD, ALB, ALCAM, ALDH18A1, ALDH1A1, ALDH1L1, ALDH2, ALDH3A2, ALDH4A1, ALDH5A1, ALDH6A1, ALDH7A1, ALDH9A1, ALDOA, ALDOC, ALYREF, AMBP, AMDHD2, AMER2, AMPD2, AMPH, ANK1, ANK2, ANKFY1, ANLN, ANXA1, ANXA11, ANXA2, ANXA3, ANXA4, ANXA5, ANXA6, ANXA7, AP1B1, AP1G1, AP2A1, AP2A2, AP2B1, AP2M1, AP3B1, AP3S1, AP3S2, APEH, APEX1, APMAP, APOA1, APOA4, APOB, APOD, APOE, APOL2, APOO, APPL1, APPL2, APRT, AQP4, ARCN1, ARF4, ARFGAP1, ARHGAP1, ARHGAP26, ARHGDIA, ARHGEF2, ARIH1, ARL2, ARL3, ARL6IP5, ARL8A, ARMC10, ARMC8, ARMCX3, ARPC1A, ARPC2, ARPC3, ARPC4, ARPC5, ARPC5L, ARPIN, ARRB1, ARVCF, ASAH1, ASMTL, ASPSCR1, ASRGL1, ATAD3A, ATAT1, ATG4B, ATIC, ATM, ATP13A1, ATP1A1, ATP1A2, ATP1A3, ATP1B1, ATP2A2, ATP2B1, ATP2B2, ATP2B4, ATP5F1A, ATP5F1B, ATP5F1C, ATP5F1D, ATP5ME, ATP5MF, ATP5MG, ATP5PB, ATP5PD, ATP5PF, ATP5PO, ATP6V0A1, ATP6V0D1, ATP6V1A, ATP6V1B2, ATP6V1C1, ATP6V1D, ATP6V1E1, ATP6V1F, ATP6V1G2, ATP6V1H, ATP8A1, ATP9A, ATXN10, ATXN2L, AUH, B2M, B4GAT1, BAALC, BABAM1, BAG3, BAG6, BAIAP2, BASP1, BAX, BAZ1B, BBOX1, BCAM, BCAN, BCAP31, BCAS1, BCAT1, BCKDHA, BCKDK, BCLAF1, BCR, BDH1, BDH2, BGN, BIN1, BKGD, BLMH, BLTP3A, BLVRA, BLVRB, BOLA2, BORCS7, BPGM, BPNT1, BROX, BRSK1, BSCL2, BSG, BSN, BUB3, C11orf68, C1QBP, C1QC, C1orf198, C3, C4BPA, CA1, CA2, CACNA2D1, CAD, CADM2, CADM3, CADM4, CADPS, CALD1, CALR, CALU, CAMK2A, CAMK2B, CAMK2D, CAMSAP2, CAND1, CANX, CAP1, CAP2, CAPG, CAPN1, CAPN2, CAPN5, CAPNS1, CAPRIN1, CAPS, CAPZA2, CAPZB, CARHSP1, CARMIL2, CARNS1, CARS1, CASK, CASKIN1, CAST, CAT, CBR1, CBR3, CC2D1A, CCAR1, CCAR2, CCDC124, CCDC22, CCDC6, CCT2, CCT3, CCT4, CCT5, CCT6A, CCT7, CCT8, CD163, CD44, CD47, CD59, CD9, CDC37, CDC42, CDC42EP1, CDH13, CDH2, CDH6, CDK5, CEND1, CEP170, CEP170B, CEP41, CFH, CFL1, CHCHD3, CHCHD6, CHDH, CHGB, CHL1, CHMP4A, CHMP4B, CHMP6, CHP1, CHTOP, CIAPIN1, CISD1, CISD2, CKAP4, CKAP5, CKB, CKMT1A, CLASP1, CLASP2, CLCC1, CLDN11, CLIC1, CLIC4, CLIP2, CLNS1A, CLPTM1, CLSTN1, CLTA, CLTB, CLTC, CLU, CLUH, CMAS, CMPK1, CMPK2, CNDP2, CNN3, CNOT1, CNOT12, CNP, CNPY2, CNRIP1, CNTN1, CNTN2, CNTNAP1, COA6, COASY, COL12A1, COL14A1, COL18A1, COL1A1, COL1A2, COL3A1, COL4A1, COL4A2, COL5A2, COL6A1, COL6A2, COL6A3, COMMD9, COPA, COPB1, COPB2, COPG1, COPG2, COPS3, COPS4, COPS5, COPS7A, COPS8, CORO1A, CORO1B, CORO1C, CORO2B, CORO7, COTL1, COX4I1, COX5A, COX5B, COX6B1, COX7A2, COX7A2L, COXFA4, CP, CPD, CPE, CPLX2, CPM, CPNE1, CPNE2, CPNE3, CPNE6, CPQ, CPSF6, CPSF7, CPT1A, CPT2, CRAT, CRIP2, CRK, CRKL, CRMP1, CRTC1, CRYAB, CRYL1, CRYM, CRYZ, CS, CSDE1, CSE1L, CSK, CSNK1E, CSNK2B, CSPG4, CSRP1, CST3, CSTB, CTBP1, CTNNA2, CTNNB1, CTNND1, CTNND2, CTPS2, CTSB, CTSD, CTSZ, CTTN, CUL1, CUL3, CUL5, CUTA, CXADR, CYB5B, CYB5R1, CYB5R3, CYBRD1, CYC1, CYCS, CYFIP1, CYFIP2, CYRIA, CYRIB, DAG1, DARS1, DARS2, DAZAP1, DBI, DBN1, DBNL, DBT, DCAKD, DCK, DCLK1, DCLK2, DCTN1, DCTN2, DCTN3, DCTN4, DCXR, DDAH1, DDAH2, DDB1, DDOST, DDRGK1, DDT, DDX1, DDX17, DDX3X, DDX5, DDX6, DECR1, DES, DFFA, DGLUCY, DHRS7B, DHX15, DHX57, DHX9, DIABLO, DIP2B, DKK3, DLAT, DLD, DLG1, DLG2, DLG4, DLST, DMTN, DMWD, DMXL2, DNAJA1, DNAJA2, DNAJA3, DNAJB1, DNAJB2, DNAJC11, DNAJC30, DNAJC6, DNASE2, DNM1, DNM1L, DNM2, DNM3, DNPEP, DNPH1, DOCK7, DPP3, DPP6, DPP7, DPYSL2, DPYSL3, DPYSL4, DPYSL5, DST, DSTN, DTD1, DTNA, DUSP3, DUT, DYNC1H1, DYNC1I1, DYNC1I2, DYNC1LI1, DYNC1LI2, EAF2, ECH1, ECHDC1, ECHS1, ECI1, ECM1, EDF1, EEA1, EEF1B2, EEF1D, EEF1G, EEF2, EFEMP1, EFHD2, EFTUD2, EGFR, EHD1, EHD2, EHD3, EHD4, EIF2B4, EIF2S1, EIF2S2, EIF3A, EIF3B, EIF3D, EIF3F, EIF3I, EIF3K, EIF4A1, EIF4A2, EIF4A3, EIF4B, EIF4E, EIF4G1, EIF4G2, EIF4G3, EIF4H, EIF5, EIF6, EIPR1, ELAVL1, ELOB, ELOC, EMC1, EMC2, EMILIN1, EML2, EML3, ENDOD1, ENO1, ENO2, ENOPH1, ENPP6, ENSA, EPB41L1, EPB41L2, EPB41L3, EPB42, EPDR1, EPHX1, EPHX2, EPM2AIP1, EPN1, EPN2, EPRS1, EPS15, EPS15L1, ERAP1, ERH, ERI3, ERLIN2, ERMN, ERMP1, ERP29, ERP44, ESD, ESYT1, ESYT2, ETF1, ETFA, ETFB, ETFDH, ETHE1, EXOC1, EXOC3, EXOC4, EXOC5, EXOC6B, EZR, F2, FABP3, FABP5, FABP7, FAF1, FAH, FAHD2A, FAM171A1, FARP1, FARSA, FARSB, FASN, FAU, FBLL1, FBLN1, FBN1, FBXO2, FCGBP, FDPS, FDXR, FECH, FERMT2, FGA, FGB, FGF1, FGG, FH, FHL1, FIS1, FKBP1A, FKBP2, FKBP3, FKBP4, FLII, FLNA, FLNB, FLNC, FLOT1, FLOT2, FMNL2, FN1, FN3K, FN3KRP, FNTA, FSCN1, FSD1, FTH1, FTL, FUBP1, FUBP3, FUS, FXR2, G3BP2, G6PD, GAA, GAB1, GABARAPL2, GALC, GALK1, GAMT, GANAB, GAP43, GAPDH, GAPVD1, GARS1, GART, GATD1, GATM, GBA1, GCA, GCDH, GCLC, GCLM, GCSH, GDA, GDI1, GDI2, GET3, GFAP, GFER, GFM1, GFUS, GGCT, GGT7, GIMAP4, GIT1, GJA1, GLG1, GLIPR2, GLO1, GLOD4, GLRX, GLS, GLTP, GLUD1, GLUL, GMFB, GMPPB, GMPS, GNA11, GNA13, GNAI1, GNAI2, GNAI3, GNAO1, GNAQ, GNAZ, GNB1, GNB2, GNB4, GNG12, GNG2, GNG7, GNL1, GNPDA1, GNS, GOLM2, GOT1, GOT2, GPD1, GPD1L, GPD2, GPHN, GPI, GPM6A, GPNMB, GPRIN1, GPS1, GPSM1, GPX1, GPX4, GRHPR, GRIPAP1, GRK2, GRM5, GRPEL1, GSDME, GSK3A, GSK3B, GSN, GSPT1, GSR, GSS, GSTK1, GSTM3, GSTO1, GSTP1, GTF2I, GUCY1B1, GUK1, GYG1, GYS1, H1-0, H1-10, H1-5, H3-7, H4C1, HACD3, HADH, HADHA, HADHB, HAGH, HAPLN1, HAPLN2, HARS1, HBA1, HBB, HBD, HBG1, HBG2, HCFC1, HDDC2, HDGF, HDHD3, HDLBP, HEBP1, HEBP2, HEPACAM, HGS, HIBCH, HINT1, HINT2, HINT3, HIP1, HIP1R, HK1, HLA-A, HLA-C, HMGCS1, HMOX2, HNRNPA1, HNRNPA2B1, HNRNPA3, HNRNPC, HNRNPD, HNRNPH1, HNRNPH3, HNRNPK, HNRNPL, HNRNPM, HNRNPR, HNRNPU, HNRNPUL2, HP, HP1BP3, HPCAL4, HPRT1, HPX, HRAS, HS1BP3, HSBP1, HSD17B10, HSD17B4, HSD17B8, HSDL2, HSP90AA1, HSP90AB1, HSP90B1, HSPA12A, HSPA2, HSPA4, HSPA4L, HSPA5, HSPA8, HSPA9, HSPB1, HSPB6, HSPB8, HSPBP1, HSPD1, HSPE1, HSPG2, HSPH1, HTRA2, HUWE1, HVCN1, HYOU1, IARS1, IARS2, ICAM5, IDH1, IDH2, IDH3A, IDH3B, IGBP1, IGSF21, IGSF8, ILF2, ILF3, ILK, IMMT, IMPA1, IMPDH2, INA, INF2, INPP4A, IPO5, IPO7, IQGAP1, IRGQ, ISOC1, IST1, ISYNA1, ITGA2, ITGA5, ITGA7, ITGAV, ITGB1, ITGB2, ITGB4, IVD, JAM2, JAM3, JPT1, JPT2, KARS1, KAZN, KBTBD11, KCTD12, KGD4, KHDRBS1, KHSRP, KIF1A, KIF21A, KIF2A, KIF5B, KIF5C, KIFAP3, KIFBP, KLC1, KLC2, KLC4, KPNA3, KPNA6, KPNB1, KRT1, KRT10, KRT2, KRT5, KRT9, KTN1, KYAT3, L1CAM, LAMA2, LAMA5, LAMB1, LAMB2, LAMC1, LAMP1, LAMTOR1, LAMTOR3, LANCL1, LANCL2, LAP3, LARP1, LARS1, LARS2, LASP1, LCMT1, LCP1, LDHA, LDHB, LEMD2, LETM1, LGALS1, LGALS3, LGALS3BP, LHPP, LIN7A, LIN7C, LINGO1, LLGL1, LMAN1, LMAN2, LMNA, LMNB1, LMNB2, LNPK, LONP1, LPCAT1, LPP, LRG1, LRP1, LRPPRC, LRRC40, LRRC47, LRRC4B, LRRC59, LRSAM1, LSAMP, LSM3, LSM6, LSS, LTA4H, LUZP1, LY6H, LYPLA1, LYPLAL1, LYZ, M6PR, MACF1, MACROD1, MACROH2A1, MACROH2A2, MAG, MAGED2, MAGI2, MAL2, MAOA, MAOB, MAP1A, MAP1B, MAP1LC3A, MAP1S, MAP2, MAP2K2, MAP4, MAP6, MAP6D1, MAP7D1, MAPK1, MAPK3, MAPK8IP3, MAPRE1, MAPRE3, MAPT, MARCKS, MARK2, MARS1, MAT2A, MAT2B, MATR3, MAVS, MBLAC2, MBOAT7, MBP, MCAM, MCCC1, MCCC2, MCRIP1, MCTS1, MCU, MDH1, MDH2, MDP1, ME1, ME2, ME3, MECP2, MICAL3, MIEN1, MIF, MINDY1, MINK1, MLEC, MLF2, MMUT, MOBP, MOG, MOGS, MON2, MPI, MPO, MPP2, MPST, MRI1, MRPL38, MRPS23, MRTO4, MSN, MT-CO2, MTAP, MTCH1, MTCH2, MTCL3, MTDH, MTHFD1, MTMR2, MTOR, MTPN, MTSS2, MVD, MVP, MYADM, MYEF2, MYG1, MYH10, MYH14, MYH9, MYL6, MYL9, MYO18A, MYO1C, MYO1D, MYO5A, MYOF, NADK2, NAE1, NAGA, NAGK, NAMPT, NAP1L1, NAP1L4, NAPA, NAPB, NAPG, NAPRT, NARS1, NAXD, NAXE, NCAM1, NCAM2, NCAN, NCDN, NCEH1, NCK2, NCKAP1, NCKIPSD, NCLN, NCOR1, NCSTN, NDRG1, NDRG2, NDRG3, NDRG4, NDUFA10, NDUFA13, NDUFA2, NDUFA5, NDUFA7, NDUFA9, NDUFAF8, NDUFB10, NDUFB11, NDUFB3, NDUFB4, NDUFB8, NDUFB9, NDUFS1, NDUFS2, NDUFS3, NDUFS4, NDUFS6, NDUFS7, NDUFS8, NDUFV1, NDUFV2, NEBL, NECAB2, NECAP1, NECTIN1, NEFH, NEFL, NEFM, NEGR1, NEMF, NENF, NES, NFASC, NFS1, NFU1, NHERF1, NHERF2, NID1, NID2, NIF3L1, NIPSNAP1, NIPSNAP2, NIT1, NIT2, NLN, NME1, NME3, NMT1, NNT, NONO, NOP58, NOVA1, NPC1, NPC2, NPEPPS, NPM1, NPTN, NQO2, NRAS, NRBP2, NRCAM, NRGN, NSF, NSFL1C, NT5DC3, NT5E, NTM, NTPCR, NUBP2, NUCB1, NUCKS1, NUCLEOLIN, NUDC, NUDCD2, NUDT14, NUDT16, NUDT3, NUDT5, NUMA1, NUP93, OAT, OCIAD1, OGA, OGDH, OGT, OLA1, OMG, OPA1, OPCML, OSBP, OSBPL1A, OSGEP, OTUB1, OXCT1, OXR1, OXSR1, P4HB, PA2G4, PABPC1, PABPC4, PABPN1, PACS1, PACSIN1, PADI2, PAFAH1B1, PAFAH1B3, PAICS, PAIP1, PAK1, PAK2, PALLD, PALM, PALS2, PARK7, PARP1, PAXX, PBXIP1, PC, PCBD1, PCBP1, PCBP2, PCCA, PCCB, PCDH1, PCDH9, PCDHGC3, PCMT1, PCNP, PCP4, PCSK1N, PCYOX1, PCYT2, PDAP1, PDCD10, PDCD5, PDCD6, PDCD6IP, PDE12, PDE1A, PDE4B, PDHA1, PDHB, PDHX, PDIA3, PDIA4, PDIA6, PDK3, PDLIM1, PDLIM5, PDLIM7, PDXK, PDXP, PEA15, PEBP1, PEF1, PEPD, PEX11B, PEX14, PEX5, PFAS, PFDN1, PFDN2, PFDN5, PFDN6, PFKL, PFKM, PFKP, PFN1, PFN2, PGAM1, PGAM5, PGD, PGK1, PGLS, PGM1, PGM2, PGM2L1, PGM3, PGP, PGRMC1, PGRMC2, PHB1, PHB2, PHF24, PHGDH, PHLDB1, PHYHD1, PHYHIPL, PI4KA, PICALM, PIGT, PIN1, PIP4K2A, PIP4K2B, PITHD1, PITPNA, PKM, PKP4, PLAA, PLBD2, PLCB1, PLCD1, PLCD3, PLCG1, PLD3, PLEC, PLEKHA6, PLIN3, PLP1, PLPBP, PLS3, PLXDC2, PLXNA1, PLXNB1, PLXNB2, PMP2, PMPCA, PMPCB, PMVK, PNP, PNPLA6, PNPO, PODXL, POLR2M, PON2, POR, PPA1, PPAT, PPIA, PPIB, PPIE, PPIF, PPIL1, PPM1A, PPM1F, PPM1H, PPME1, PPP1CA, PPP1CB, PPP1CC, PPP1R12A, PPP1R12C, PPP1R7, PPP1R9B, PPP2R1A, PPP2R2A, PPP2R5D, PPP2R5E, PPP3CA, PPP3CB, PPP4C, PPP5C, PPP6R2, PPT1, PRAF2, PRCP, PRDX1, PRDX2, PRDX3, PRDX4, PRDX5, PRDX6, PREB, PRELP, PREP, PREX1, PRKAA1, PRKAR1A, PRKAR2A, PRKAR2B, PRKCSH, PRKDC, PRKRA, PRMT1, PRMT5, PRNP, PRPF19, PRPF8, PRPH, PRPS1, PRPSAP1, PRPSAP2, PRR36, PRRC2C, PRRT2, PRSS3, PRUNE1, PSAP, PSAT1, PSMA1, PSMA3, PSMA4, PSMA5, PSMA6, PSMA7, PSMB1, PSMB4, PSMB5, PSMB6, PSMB7, PSMB8, PSMB9, PSMC1, PSMC2, PSMC3, PSMC4, PSMC5, PSMC6, PSMD11, PSMD12, PSMD2, PSMD3, PSMD5, PSMD6, PSMD8, PSMD9, PSME1, PSMF1, PSPC1, PSPH, PSRC1, PTDSS2, PTGDS, PTGES3, PTGFRN, PTGR3, PTK2, PTK2B, PTPA, PTPN11, PTPN23, PTPRD, PTPRF, PTPRN, PTPRS, PTPRZ1, PUF60, PURA, PYCR3, PYGB, PYGM, QARS1, QDPR, QKI, RAB10, RAB12, RAB14, RAB18, RAB1A, RAB1B, RAB21, RAB2A, RAB3A, RAB3D, RAB3GAP2, RAB4A, RAB4B, RAB5A, RAB5B, RAB5C, RAB6A, RAB6B, RAB7A, RAB8A, RAB8B, RABEP1, RABEP2, RABGGTA, RABIF, RABL6, RAC1, RACK1, RAD23A, RAD23B, RALA, RALY, RAN, RANBP1, RANBP2, RANBP9, RANGAP1, RAP1GAP, RAP1GDS1, RAP2A, RARS1, RBBP9, RBM12, RBM14, RBM39, RBMX, RBP1, RCN1, RDH11, RDH13, RDX, REEP1, REEP5, REEP6, RELA, RELCH, RGN, RHEB, RHOA, RHOB, RHOG, RHOT1, RIC8A, RIDA, RMDN3, RNF214, RNH1, RNPEP, RO60, ROCK2, RP2, RPH3A, RPL10, RPL11, RPL12, RPL13, RPL14, RPL15, RPL18, RPL18A, RPL19, RPL22, RPL23, RPL23A, RPL24, RPL27, RPL27A, RPL28, RPL29, RPL30, RPL31, RPL34, RPL35, RPL36, RPL38, RPL4, RPL5, RPL6, RPL7, RPL7A, RPL8, RPL9, RPLP0, RPLP1, RPLP2, RPN1, RPS10, RPS12, RPS13, RPS14, RPS15, RPS15A, RPS16, RPS17, RPS18, RPS19, RPS2, RPS20, RPS21, RPS23, RPS25, RPS28, RPS3, RPS3A, RPS4X, RPS5, RPS6, RPS6KA3, RPS7, RPS8, RPS9, RRBP1, RRM2B, RTCA, RTCB, RTN1, RTN4, RTN4RL2, RTRAF, RUFY3, RUSF1, RUVBL1, RUVBL2, S100A13, S100A8, S100A9, S100B, SACM1L, SAFB, SAMHD1, SAMM50, SAR1A, SAR1B, SARM1, SARNP, SARS1, SARS2, SBDS, SBF1, SCAMP1, SCAMP3, SCAMP4, SCARB2, SCCPDH, SCD5, SCG2, SCIN, SCO2, SCRIB, SCRN1, SDHA, SDHB, SDSL, SEC14L2, SEC16A, SEC22B, SEC23A, SEC24C, SEC31A, SEC61B, SEH1L, SEL1L, SELENBP1, SELENOF, SEPTIN10, SEPTIN11, SEPTIN2, SEPTIN3, SEPTIN4, SEPTIN5, SEPTIN6, SEPTIN7, SEPTIN8, SEPTIN9, SERBP1, SERPINA1, SERPINA3, SERPINB1, SERPINB6, SERPINB9, SETD7, SF3A3, SF3B1, SF3B2, SF3B3, SFPQ, SFXN1, SFXN3, SGIP1, SGTA, SH3BGRL, SH3BGRL3, SH3GL1, SH3GL2, SH3GLB1, SH3GLB2, SH3KBP1, SH3PXD2B, SHMT2, SHPK, SIAE, SIRPA, SIRT2, SIRT5, SKIC2, SKP1, SLC12A2, SLC1A2, SLC1A3, SLC1A4, SLC25A11, SLC25A12, SLC25A13, SLC25A22, SLC25A24, SLC25A3, SLC25A4, SLC25A46, SLC25A5, SLC25A6, SLC27A1, SLC27A4, SLC2A1, SLC30A9, SLC3A2, SLC44A1, SLC4A1, SLC4A4, SLC6A9, SLC8A2, SLIRP, SMAP1, SMAP2, SMARCB1, SMARCC2, SMS, SNAP23, SNAP25, SNAP29, SNAP91, SNCA, SNCB, SNCG, SND1, SNRNP40, SNRNP70, SNRPA, SNRPD3, SNTA1, SNTB1, SNTB2, SNX1, SNX12, SNX17, SNX18, SNX2, SNX27, SNX3, SNX4, SNX5, SNX6, SOD1, SOD2, SORBS1, SORBS2, SORD, SORL1, SORT1, SPAG9, SPARCL1, SPART, SPCS3, SPR, SPTAN1, SPTB, SPTBN1, SPTBN2, SQOR, SRA1, SRCIN1, SRGAP3, SRI, SRM, SRP68, SRPK2, SRPRB, SRRM1, SRRM2, SRRT, SRSF1, SRSF3, SRSF6, SRSF7, SRSF9, SSB, SSBP1, SSR4, STARD7, STAT1, STAT3, STIM2, STIP1, STK39, STMN1, STMN3, STOM, STOML2, STRAP, STRN, STUB1, STX12, STX1A, STX1B, STX4, STX7, STXBP1, STXBP3, SUB1, SUCLA2, SUCLG1, SUCLG2, SUGT1, SUMF2, SUN2, SUOX, SV2A, SVIP, SWAP70, SYN1, SYN2, SYN3, SYNCRIP, SYNGR1, SYNGR3, SYNJ1, SYNJ2BP, SYNM, SYNPO, SYP, SYPL1, SYT1, TACC1, TAGLN, TAGLN2, TAGLN3, TALDO1, TANC1, TAOK1, TAPBP, TARDBP, TARS1, TAX1BP3, TBC1D10B, TBC1D15, TBC1D17, TBC1D24, TBC1D5, TBC1D9B, TBCA, TBCB, TBCD, TCP1, TEX264, TF, TFAM, TFG, TFRC, TGFBI, TGM2, THOP1, THRAP3, THTPA, THY1, TIMM13, TIMM8A, TIMM8B, TINAGL1, TJP1, TJP2, TKFC, TKT, TLN1, TLN2, TM9SF4, TMED10, TMED7, TMED9, TMEM106B, TMEM109, TMEM245, TMEM33, TMEM43, TMEM65, TMEM9B, TMOD2, TMSB10, TMSB4X, TMT1A, TMX1, TMX4, TNC, TNIK, TNPO1, TNR, TNS1, TOLLIP, TOM1, TOM1L2, TOMM70, TOP2B, TOR1AIP1, TPD52, TPD52L2, TPI1, TPM2, TPM3, TPM4, TPP1, TPP2, TPPP, TPPP3, TPR, TRA2A, TRAP1, TRAPPC9, TRIM2, TRIM25, TRIM28, TRIM3, TSC2, TSC22D1, TSC22D4, TSLIG3B, TSN, TST, TSTD1, TTC1, TTC38, TTC9, TTLL12, TTYH1, TUBA4A, TUBA8, TUBB, TUBB2A, TUBB2B, TUBB3, TUBB4A, TUBB4B, TUBB6, TUFM, TWF2, TXN, TXNDC12, TXNDC17, TXNDC5, TXNL1, TXNRD1, TYMP, UBA1, UBA2, UBA3, UBA5, UBA6, UBE2K, UBE2M, UBE2N, UBE2O, UBE2V1, UBE2V2, UBE4A, UBQLN2, UBR4, UBXN1, UBXN4, UBXN6, UCHL1, UCHL3, UFC1, UFD1, UFL1, UFM1, UGDH, UGGT1, UGP2, UPF1, UQCRB, UQCRC1, UQCRC2, UQCRQ, UROD, USE1, USO1, USP14, USP5, USP7, USP9X, UTRN, VAMP2, VAPA, VAPB, VARS1, VASP, VAT1, VAT1L, VBP1, VCAN, VCL, VCP, VCPIP1, VDAC1, VDAC2, VDAC3, VGF, VIM, VKORC1, VPS26A, VPS26B, VPS28, VPS35, VPS4A, VPS4B, VPS51, VPS52, VSNL1, VTN, VWA5A, VWF, WARS1, WASF2, WASF3, WASL, WBP2, WDR1, WDR13, WDR44, WDR47, WDR54, WDR7, WDR77, WDR81, WDR91, WFS1, WIPF1, WIPF2, WIPI2, WNK1, WWP2, XPNPEP1, XPO7, XPOT, XRCC5, XRCC6, YARS1, YBX1, YKT6, YWHAB, YWHAE, YWHAG, YWHAH, YWHAQ, YWHAZ, ZC3HAV1, ZNF268, ZNF428, ZPR1, ZYX
Column: 41598_2026_58378_MOESM6_ESM.xlsx-Comp1-Protein; 41598_2026_58378_MOESM6_ESM.xlsx-AllProteinsNorm-Protein; 41598_2026_58378_MOESM6_ESM.xlsx-Observations-Gene

Paper: PMC13572378 (part 1 of 2)
